Paper: PMC10731852
Source: Rummagene, which extracts columns of genes from supplementary tables. Genes are given as human symbols even where the study used another organism, and not in the table's order.

Column: 12957_2023_3275_MOESM4_ESM.docx-0-Glycolysis_marker
Caption: total of 22 investigations were conducted in China, 6 in Japan, 2 in Germany, **1**  Additional file 4: Supplementary Table 1. Overview and characteristics of the eligible studies
Genes (12): ABCB6, CA9, CDK1, HK2, LDHB, MLXIPL, PDZK1IP1, PFKFB3, PGM1, PKM, SLC2A4, STMN1
